Paper: PMC10199296
Gene lists read by software from the paper's tables and supplementary files (Rummagene). Names were converted to human gene symbols, whatever the organism studied; row order is not kept.

Column: 12951_2023_1919_MOESM1_ESM.docx-4-Gene
Caption: results from transmission electron microscopy (TEM) and dynamic light scattering (DLS) analysis (Additional file **1**)  Additional file 1: Figure S1. Isolation of exosome-like extracellular vesicles from Catharanthus roseus.C. roseus picked from Guangzhou, China.TEM analysis of C. roseus-derived exosome-like nanovesicles. Scale bar = 100 nm.Particle size distribution of C. roseus-derived exosome-like nanovesicles. Peak 1: 200.80 ± 87.22 nm, with an intensity of 65.0%; Peak 2: 14.65 ± 3.40 nm, with an intensity of 34.0%; Peak 3: 4881.00 ± 682.00 nm, with an intensity of 1.0%.TEM analysis of exosome-like nanovesicles derived from C. roseus leaves, stems, and flowers. Scale bar = 100 nm.Protoplasts that settle at the bottom of the beaker after enzymatic digestion.Pictures of nanovesicles obtained by different ultracentrifugation methods. a. Juicing then differential ultracentrifugation; b. enzyme digestion then differential ultracentrifugation; c. juicing then sucrose cushion ultracentrifugation; d. enzyme digestion then sucrose cushion ultracentrifugation. Figure S2. CLDENs with membrane fusion in an acidic environment.The larger vesicle was fusing with the smaller vesicles.Two vesicles with similar particle sizes were merging. Figure S3. Biodistribution of CLDENs.Biodistribution of CLDENs in the organs after oral administration. a. Fluorescent signals in the brain, heart, liver, spleen, thymus, lung and kidney. b. Fluorescent signals in the gastrointestinal tract. A strong fluorescence signal exceeding the detection threshold of the instrument was observed in the stomach until the 12th hour.Biodistribution of CLDENs in the organs after tail vein injection. a. Fluorescent signals in the brain, heart, liver, spleen, thymus, lung and kidney. b. Fluorescent signals in the gastrointestinal tract. Figure S4. CLDENs were found in the lymph nodes in the neck of animals after intraperitoneal injection. Figure S5. Molecular weights distribution of the identified proteins in the PLANT group. Figure S6. Effects of different treatments on CLDENs’ immunostimulatory activity. CLDENs were treated with proteinase K at 37 °C, RNase A at 37 °C, DNase I at 37 °C, strong acid and strong base at 25 °C, 0.1% Triton X-100 at 25 °C, and 0.1% SDS at 25 °Cfor 30 min or heated at 100 °C for 10 min. Next, CLDENs’ ability to encourage nitric oxide secretion from RAW264.7 cells was investigated. CLDENs’ activity was not significantly altered by proteinase K at 37 °C, RNase at 37 °C, strong acid/strong base at 25 °C, and DNase I at 37 °C treatment, but their immunostimulatory activity was lost by 0.1% Triton X-100 at 25 °C, 0.1% SDS at 25 °C, and 100 °C heating treatment. Data were mean ± SD, n = 3; **P < 0.01 and ***P < 0.001 vs. Blank. ##P < 0.01 and ###P < 0.001 vs. CLDENs group. ns, not significant. Figure S7. Induction of C. roseus cells.Germinating dedifferentiated cells in the leaves of C. roseus.Germinating cambial meristematic cells in the stems of C. roseus.C. roseus  [...]
Genes (6): CD86, GAPDH, GATA1, IL6, MRC1, SPI1
